Paper: PMC6856158
Gene lists read by software from the paper's tables and supplementary files (Rummagene). Names were converted to human gene symbols, whatever the organism studied; row order is not kept.

Column: 41598_2019_52741_MOESM1_ESM.docx-1-Protein_symbol
Caption: of CD10 was detected in the isolated cells, whereas CK19 was almost undetected (Fig. **S1**)  Supplementary Tables & Figures
Genes (14): MME, JAK3, IL34, STAT6, MMP2, MMP9, GAPDH, JAK1, JAK2, STAT4, STAT3, VEGFA, KRT19, CSF1R
